Source: Rummagene, which extracts columns of genes from supplementary tables. Genes are given as human symbols even where the study used another organism, and not in the table's order.

Genes (15): ATOH1 CREB5 EBF3 ELF2 ERF GRHL2 HHEX IRX5 IRX6 TFAP2A TFAP2B TLX3 ZBTB10 ZIC1 ZIC3
Column: ppat.1009982.s006.xlsx-Motifs-Interacting_TF
Caption: **S6 Table**  HIV-1 Baits 14+15 Motif Analysis.(XLSX)  Click here for additional data file

Genes (9): ATOH1 ELF2 ERF IRX5 TFAP2A TFAP2B TLX3 ZIC1 ZIC3
Column: ppat.1009982.s006.xlsx-Bait_14_FIMO-Motif_ID
Caption: **S6 Table**  HIV-1 Baits 14+15 Motif Analysis.(XLSX)  Click here for additional data file

Paper: PMC8746790
